Gene lists read by software from the paper's tables and supplementary files (Rummagene). Names were converted to human gene symbols, whatever the organism studied; row order is not kept.

Genes (972): RAB20, PPM1B, WSCD1, LINGO1, PTPRS, LSM7, GABRP, B4GALNT4, RGL3, ZER1, TLK1, XG, RAB11FIP4, ATP1A3, FAM241B, UBE2G1, ANKRD18A, CATSPERQ, KIAA1958, ARG2, TMEM263, SIX3, TLX1, CDC6, TLE6, OSBPL10, PATZ1, PLEKHH1, CATSPERZ, INSR, BCR, TMSB10, TOMM20, LMNB1, GATA5, MYOF, ERBB2, ZIC5, LDHD, MEX3C, CAPNS1, MTDH, FBXO2, FEZF1, PDZD4, HIF3A, INPP5F, SLURP1, CLDN3, CTPS2, SPCS2, TSR3, SRRM3, MAP7, ITGB2, RNF44, YBX2, MSH2, C6orf89, GVQW3, CHST4, LSM14B, BPHL, HASPIN, SCT, SKIDA1, RBP7, RPS11, CSNK2A2, TESMIN, DBP, SHPK, ARK2N, FBXO41, RAB25, CCSAP, GRIK5, PDE7A, SHARPIN, MEIOC, DCTN3, RAPGEF5, LHFPL4, SENP2, USP2, CDHR3, SURF4, RIC3, MTCH1, NUMBL, ADGRG2, ZNF398, ZDHHC20, CCDC117, PAX5, EPHA8, CLPTM1, TAF8, EIF4EBP2, PODXL, SLC22A31, KDM4C, NLRP2, IGSF21, DERL2, SLC52A3, SERPINB6, DBNL, PARD6B, GCHFR, HSDL1, SOCS7, TMC1, AKR1A1, SPTBN4, OXNAD1, ENTREP1, RBFOX1, PIK3C2B, RNF7, RREB1, SEMA4D, SEC61A1, NCCRP1, ARFGEF1, PLK3, PARG, LMX1B, FAM124A, LGI2, UQCRHL, C1QL1, CUX2, IGSF3, ZNF331, RAB36, NOP53, CACNG7, SPG21, PDHB, B3GALT5, FGF19, LIAT1, SIKE1, CBX6, CCND2, TERT, EPHX3, IGFBP2, TRPM1, SYNDIG1, MTARC1, COL26A1, LSM1, MCM4, USP9X, TTC3, CAMK2N2, STX16, FRA10AC1, ARHGEF19, BZW2, RIPK4, FBH1, EPN3, HLA-DRA, LGI4, RBPMS, ZNF559, PI4KB, FAM174B, TMCC3, SLAIN1, HMGB3, CGNL1, WDFY2, KHK, SCGB3A2, B3GNT2, ZRSR2, KIAA0040, AQR, TNFRSF10D, SELENOW, LGALS12, RNF187, SIX6, PDSS2, ZNF138, IGF2BP1, TMEM163, ARFGAP3, CNIH4, ASPSCR1, MCOLN2, SYCE2, FDFT1, TNNI3, LDLRAD4, STXBP2, SSR1, DDR1, LDLRAD3, HYAL2, CDK12, RAB37, MBD3, ZMYM4, L1TD1, ECEL1, APOC1, CA5B, LHFPL5, NR2F2, ERVMER34-1, LRPAP1, DCTN6, PUM1, TMC4, PLPPR3, CHKA, PIWIL2, SETD3, PMF1, RNF20, CEP63, RASSF1, TEX264, RYBP, RNF14, PLEKHG4B, MLXIPL, MUTYH, ARHGDIA, CBX1, P3H2, BDH1, KLK8, DDX3X, SLC1A6, SCAND3, TRIM9, STK32C, CHP2, CCDC24, GUK1, SET, ZNF217, SOX13, SCN4A, TJP3, TTF2, SORBS1, PPM1H, GALNT8, CBX5, SLC18A2, CEP131, G3BP1, ST3GAL1, PALB2, EIF3G, TSGA10, TDRP, AFF1, LARP1B, BCAN, ARHGAP8, CACNA1H, ACIN1, GPATCH1, BEND7, OTUD3, C1orf226, NPR1, UNC119B, C1orf210, ANKS1A, TXN2, CSRP1, KCNQ2, ZNF525, HMGCR, RFNG, PDLIM5, TMEM170B, DNAJB4, ALKAL2, ACVR2B, FAM149A, HSD11B2, CFAP96, KCNC4, MGAT3, RAC3, EHMT2, UQCR11, FAM222B, LRRN2, CERS4, TMEM102, SZRD1, LIN28A, OLFM1, STRBP, MACROH2A1, PRSS16, NECAB2, SF3B2, POU2F1, ZNF608, FNBP1L, GSTO2, RBM47, PDZD8, CASZ1, SSC4D, FAAH, ACSM1, ZNF423, NDRG1, EFNA2, DMAC2L, PTGIS, DKKL1, CYB5R1, RAB17, BICD1, DGKB, TICRR, TNNT2, PAXBP1, KLHDC7A, COX5B, PIPOX, SACK1H, ITGA2B, KMT5B, TNIK, CBLC, ITSN1, KDM4B, PRR14L, TMEM37, GPRC5B, NOS1AP, FOXB1, BMX, OVOL1, ADSL, ADAMTS19, DAG1, RAB3IP, ERI3, DPM2, PAK6, ARHGEF35, OIP5, VRK1, ADCY5, NASP, MED18, GPR143, ATL2, DUSP9, ALDOC, IGFBPL1, TCEA1, VIM, PRR36, CACNG6, UGP2, TSG101, NR6A1, SRGAP3, ABCA3, POU3F1, TNPO1, HCN4, SPMIP6, AFDN, VRTN, ZBTB12, CAPN12, HAP1, PRR12, RASGRP2, SMARCD1, SARDH, DDX6, SFMBT1, MAPT, PIN1, NUDT1, H4C9, GREB1, TMEM190, WWC1, KIF21B, PIH1D1, CACNG8, NHLH2, NCAPG2, PACSIN1, SNX27, TIAM1, ARK2C, TMEM145, SKAP2, RUNDC3A, TRMT9B, KCNH6, CTSB, SINHCAF, RAF1, MED31, MYL12B, TLE3, LPCAT1, RASSF7, SERAC1, PRIM1, CDC40, SPINT2, OLAH, PIM2, ANP32E, SEC22C, SLC5A5, LHX1, EXOC6B, PWWP2A, ZFHX2, PHLPP2, UBR4, EDA, MATK, SNRNP200, HLA-DOA, FAT3, FBXW2, PYGM, KRT19, THUMPD1, ZNF589, SNAI3, VSNL1, TMEM63A, MAP2K6, MTFR1L, NQO2, CASP3, ASCL2, TERF1, ANKRD9, HAUS4, JARID2, POLDIP2, MAFA, SLITRK1, SMAD4, TKT, PYGL, PSMB4, FOXH1, BAG4, OGFOD3, ALDH6A1, NEBL, PARP1, TSKS, CAPN2, RCN2, BUB1B, SDHAF4, VAV3, TCF15, KLKB1, FUT2, FBN3, IGLON5, CA14, NUSAP1, PPP1R1B, GAL3ST3, ENTREP2, CTBP1, CLIC1, CDH1, PCSK7, TMEM259, RPL37A, NAP1L1, SLC2A4, SMYD2, TBC1D1, ANKRD6, POFUT2, SRCIN1, ABCA7, TCERG1, AKT1S1, NECAP2, GPAA1, TMED2, GRPR, PUM2, TMEM97, SC5D, CORO2A, TRMT11, RIMS4, BAD, BAIAP3, CARMIL1, SMPDL3B, RERE, MGA, RPS27L, ANK1, C19orf81, DNAJB6, FGF11, ASGR1, DNMT3B, ZFP82, RPS3, CDCA7L, PPP1R1A, FAM114A1, SLC25A39, NGLY1, TMPRSS2, ACSBG1, PTPN5, ANKRD27, PPP6R3, TCF7L2, VARS2, MPP7, ATP5F1A, EP400, SFSWAP, ONECUT1, LAMC3, ENHO, UBR5, GNPTG, C5orf58, SYNE4, FAM110C, CDK16, TJP2, DTX2, FOXO1, S100A6, CACNA1B, SHROOM2, ZNF296, SLC37A1, TPX2, HMX1, DIDO1, FAM117A, JPH1, RASGRP4, AURKB, INA, SYT13, ARHGAP42, TARDBP, CENPU, RNF175, CDH3, CRKL, CABP1, LAPTM4B, TGIF2, TIGD4, POGZ, TMEM115, ZNF428, GJC1, TTC9, HOXB4, RCC2, HAS3, PARD6A, CARD19, EMC1, TSLIG3B, BMP7, URM1, MUL1, TCF7L1, GNA11, HOOK1, THOC3, SNX3, ADD2, PYDC1, JPH4, PIK3AP1, JPH3, CRACR2B, MYOZ3, BRSK2, TEX261, GRAMD1A, ZNF770, ARHGEF5, PHLPP1, PLOD3, NR5A2, OST4, AZIN1, TMEM88, SNCB, MDM4, ZNF684, LRP10, CCL26, RFLNA, PALD1, FHIP1A, FAM221A, SCNN1A, PLCB2, RRP7A, PFAS, MSI2, RAP1GAP2, MYH14, SUN1, TXLNG, PRKCB, EIF2AK4, DHRS11, DHDH, GATM, BARX1, PRP4K, LRRC41, CEP72, CFL1, DNAJA2, ARHGAP19, NKAIN4, GRK3, ABCF1, BKGD, SEPHS1, PDGFA, SHANK2, CGN, ARHGEF10, NAGPA, CYP26A1, ZIC2, CDC37, PTK2, SP9, MAD2L2, DPYSL5, EXT2, ESAM, PPP1R18, RPS29, IRS2, C5orf24, KANSL1, RNH1, MCOLN3, LIN9, ARRB2, VSTM2B, TESK2, SLC7A8, KCNQ1, SACK1F, YWHAE, OARD1, SORBS2, CA11, ZCCHC17, EMP3, TIMP3, SORL1, TINAGL1, EPCAM, MED22, CELF5, CFAP263, MTF2, CRABP1, PRPF40B, UNC5A, PROM1, OBSL1, CTBP2, CYP2B6, GNAZ, NKAIN1, H2BC26, NPTN, TBCB, TAF11, MGME1, ROBO3, PEF1, ARPP19, LRRC61, RAB18, LIN28B, RCOR2, GBX2, RBFOX2, ATXN7L1, RTBDN, CHCHD6, HSPA2, OVOL2, ZNF334, GAL3ST1, RNF220, E2F8, CDS1, CSNK2A1, RRAGD, HLA-DRB1, GFY, ATP11A, TNNC2, NECTIN1, SEMA6B, GYG2, CLDN7, MANEAL, MDN1, TMEM214, KIAA1671, MLEC, UBE2O, TMX1, GPR176, CD24, GAN, SLC38A8, MYL12A, FGD4, HNRNPL, PALM3, RAB5C, HRC, JSRP1, P2RX1, GRM4, GCNT2, TMEM127, RBPMS2, PBX1, HRK, HOXB7, ZNF687, AP1S2, HMGB2, CLPSL2, ARF1, L2HGDH, MAB21L4, PRSS8, DNAL1, TMEM125, JMJD1C, ABTB1, ROR1, IVD, CDYL, CLN8, FUT1, ARSL, DMKN, SRBD1, NUP210, ETNPPL, DHX33, MADCAM1, CLYBL, RASL11B, AIF1, MPV17L, HOXB3, MAST1, ZNF397, UCKL1, VCL, EIF1, PHF21B, GARIN5A, CALR, ZNF76, TSPO, ZNF414, CIB2, NRTN, THRAP3, RAB11FIP1, MCF2L2, HPN, SHISA2, ZMYND8, EFNB3, EHMT1, IRX4, DPH1, CCDC6, MYH10, WNT3, MGAT5B, GPAT3, PAK1, SEMA5B, DCAF17, SLC37A3, ARL2, CTSV, GCNT1, ABHD17B, TSPAN12, ELOVL5, CHRNA5, DEGS1, NKX1-2, RPL13A, MCF2L, FAM162A, COA1, AP3S2, SALL4, CD151, AKR7A2, RRAS2, ENAH, MTMR12, TMEM170A, C6orf132, NDFIP1, LHX4, MORN4, ABCG5, PRKCG, GALNT7, PI15, DTNB, ATP6V0D1, ISY1, UNC13A, PSMF1, EFCAB10, AKAP1, LSR, LARGE2, SLC35F6, C11orf24, ELMOD3, SQLE, METTL16, HCN1, EMC4, MYOZ1, LEFTY1, USP43, WDR83OS, FXYD7, THSD7A, SMAD7, FAM234B, TLE2, NPIPB5, ACTMAP, PYY, SERINC5, HRH3, APOE, LIG1, PRKCH, PARS2, PSMD9, FAM3B, LTBR, RINL, TCEAL5, RCAN3, CASC3, ZNF563, UBA1, INAVA, GPM6B, PRRG2, ANKMY2, ACTN3, CDC50B, CNKSR1, TRIB1, SFRP2, SLC35B1, TRPT1, LAMTOR5, CYP2S1, PIF1, NBPF3, TGOLN2, SPOCK2, HADHB, ICE2, CBX8, KCMF1, FLT1, NUDT21, KIF1A, DUSP15, GPR160, AP1M2, PPFIA3, SS18L2, SLC13A3, ATP1B2, LRRC4B, WIPF3, CYB561D2, CLTRN, LARGE1, VIPR1, ZP3, ZNF121, RHOC, B3GNT7, H2AC12, ACHE, SPSB4, TFF3, P2RY1, SLC7A10, CCM2L, PRMT8, HYKK, GDAP1L1, KDM2B, TOP2A, TUBB2B, EZR, MUS81, ZBTB17, PRKX, PMAIP1, STX6, PDE9A, C19orf53, RAPGEFL1, ELMOD1, CBX2, ANOS1, EHD1, TCF20, P4HB, RMI2, RTF1, CLMN, PIR, NFIC, RALGPS1, MYDGF
Column: media-4.xlsx-CO-L1_genes-gene

Genes (995): ZNF726, ATP8A1, FOXI3, ZNF728, ZNF813, CRMP1, SEMA5B, PHGDH, SYNDIG1, GEMIN8, CHST15, H2BC3, ZBTB24, IGFBPL1, ZNF708, SLC37A1, ZNF28, DDX3X, ANO5, ICA1, GRID2, ZNF883, GDE1, RNMT, CHCHD7, IQCB1, PPM1L, MAP3K21, ZNF808, PCDHB2, ZDHHC14, NSUN6, SIX3, AP1S2, PCDHA4, MPP7, ATG4C, SHTN1, PROX1, ZNF577, DACT2, LRRIQ3, PDHB, ZNF799, TMEM128, RIMKLA, CACNB4, NCALD, ZNF607, KIAA1671, SLC25A36, GSS, NPNT, KCND2, FHIP1A, SEM1, TRIM71, INSR, ZNF391, ZNF681, ADSL, CHKA, HNRNPA3, SMARCAD1, NAGPA, PI15, VRK1, SH2D3A, LARS1, MGME1, MYLIP, TXLNG, KLK8, SLC24A2, HYKK, SLC2A4, UGP2, RAB37, KLKB1, GCNT2, FOXO1, FGFR2, C1orf226, GPC4, FAM149A, SP4, ZNF737, C14orf132, PCP4, ATP5F1E, GLT1D1, WWC2, ZNF682, OTUD3, ELAPOR2, ZNF816, CAPN6, ZNF732, ZNF611, CCNQ, ZCCHC18, KIF26A, HCN4, MSH6, RAB3GAP2, ZNF121, MYCN, MGAT5B, RIMS4, CCDC117, STIL, ATP5F1A, ZNF331, LRRC2, MPPED2, JADE1, PRKCG, AURKC, RPL27A, RPL22L1, CDH1, STXBP2, PSMD10, LIN28B, UBE2G1, SMYD2, FLT1, YWHAH, LYPD6, CASP3, MRAP2, LRRN1, PLS3, SFRP2, MARK1, CDC14B, RYBP, VAV1, TRDN, PAK3, ICE1, NECAB1, SALL2, CXADR, KLHDC7A, A2ML1, ZNF714, LRRC61, STRBP, LEMD3, GNG10, DSP, SYT13, PTCD3, IGDCC3, IDH1, C19orf81, TENM1, OFD1, GABRP, S100A6, BAIAP2L1, ZBTB26, SEMA4D, IFI16, GTF2E1, ERBB2, SHMT1, ZNF525, VIPR2, IRX1, IGSF1, CACNA1H, COMMD9, IGF1R, OTX2, PCDHAC1, BUB1, ADRA2C, DNAH11, TMEM132B, IDO1, CRABP1, PRDM14, ROR1, ZFP42, MCM4, TOMM7, SLC35B3, PGBD5, ZNF738, ZNF578, SC5D, PKP2, CDC40, H1-2, EXOC4, L1TD1, AACS, H2AC12, ANOS1, SHROOM2, CALN1, LSM14A, SDCBP, NUDT10, PCDHGA12, OPA1, CCDC6, SLFN12, NLGN4X, CELF2, RPS17, DHX33, CLYBL, TRABD2B, SGSM1, SNTG2, IVNS1ABP, SHROOM3, FBXO2, CHODL, GARIN5A, SOX13, ERI3, EOGT, CDH7, KIF5C, TC2N, FGF8, PDPN, SFSWAP, ARHGEF10, SVOPL, HS6ST2, SLC52A3, GBX2, DPPA4, ENPP4, POLA1, ADPGK, CNMD, PRIMA1, SLC5A12, MEGF10, EP400, PAX5, CADPS2, NLN, FAM133A, RNF38, GALNT13, COX16, DEPDC1B, CSRNP3, ERC2, ZSWIM9, TIMP1, KLHL7, PANK1, COG2, ZNF493, EPHX2, PSMA2, YBX2, ZNF480, TIAM1, CDH3, H2AC4, H2AC11, ETFB, ZNF90, OXNAD1, INO80D, ZIC5, IGSF9B, G3BP1, PGM1, RFLNA, RET, C1GALT1, NRN1, TCERG1L, TAF4B, SLC13A3, GALNT3, LGALS8, SELENOW, PREX2, ZNF888, H3C1, TMTC4, TATDN3, PIK3R5, GNA14, TSPAN7, KLHL15, KDM6A, ZNF415, PLEKHA7, NOP53, XG, ARHGAP42, CCKBR, BLOC1S5, IRX2, EYA1, IGSF21, SP8, SORBS1, BCL11B, PHF21B, TCEAL5, IGLON5, ZNF595, BCR, SERTM1, NHLH2, USP15, NOS1AP, GALNT17, GSTO2, API5, KLHL25, GPRC5B, TMEM14C, AP2B1, PAX6, AUTS2, ELAVL2, SECISBP2, CARMIL1, TFG, CTSL, SUDS3, CPNE8, POU3F1, BPNT2, MZT2B, MTA3, NELL2, KIT, PRUNE2, TSPAN33, APELA, ZMAT2, FHDC1, TMEM74, KDR, SORCS3, DLGAP3, CCDC88C, CNTNAP2, GABRQ, ERICH1, SNURF, ARSL, CLPSL2, MACROH2A2, H3C3, OC90, CHST9, POU2F1, PHLPP1, TIGAR, TAOK3, DUSP12, PSMF1, SLC35F1, COL23A1, ZNF195, SLC16A1, CENPU, TDP2, PLEKHG4B, GSTZ1, SLC7A3, TMEM132D, MLLT10, SLC1A6, PIAS2, BCAP31, SETD3, HEATR5B, DSC2, UBR5, ADCY2, CHD6, RPS6KA1, RPS27L, IRX4, B3GAT1, NELFCD, OLFM1, ZNF93, RBFOX3, FGF12, CFAP298, HRK, ZNF701, CDCA2, CHP2, CEBPZOS, GOLPH3, SALL3, ANXA2, SLC16A12, ZNF519, KSR2, TNIK, OGA, DLEU7, ZMAT1, SALL4, ARFGEF3, CNTNAP3, FAM110C, PDK3, PCNX2, USP43, AASS, C6orf52, MDN1, SHISA2, FUNDC1, NR2C1, GNAZ, GNAL, BMP7, NLRP2, PROSER1, NAA10, SHISAL2B, SYCP2L, RASL11B, IDH3G, F2RL1, SPIB, TRIML2, RRAS2, KCNH8, RBFOX1, PCYT1B, PIP5K1B, MSN, STX3, VSTM2B, SLC9A7, RFXAP, GRHL2, POU3F4, NPTX2, SPMIP5, LRRTM4, FZD5, MYO3A, PTBP3, WDR72, DLL1, CPO, KNOP1, CAMKMT, CLTRN, TESC, PPP1R1A, ZNF91, IZUMO2, PHF20, IFNLR1, FUT9, POPDC3, HOOK1, TTC39C, C5orf58, LRPPRC, NSL1, LRRC37A2, CHDH, FOXB1, ARHGEF5, MMS22L, C9orf72, CDS1, CHRM3, RIMKLB, MB21D2, ZNF518A, AGAP1, DCX, FEZF1, IRAK1, CNOT1, EDA, ENTREP2, MYH14, SHPRH, NDUFA2, NAP1L2, TCEAL1, CACNG6, SMOC2, PPM1J, ST6GALNAC5, RPRM, HLA-DRB1, PRKX, HDHD5, DHRS11, NAP1L3, FAM234B, PTCH1, GABRB3, MAP7D1, ZNF100, FBXO21, TUNAR, APEX1, CECR2, TSPAN6, ATF7IP2, PIWIL2, RASGEF1B, PARD6B, ABAT, ZNF644, THNSL2, BEND4, DBT, WWC1, ZNF429, CADPS, DAPK1, H3C2, CDH8, USP51, ARHGEF35, ITGB3BP, SOX3, EPHX3, MCF2L2, GPM6B, CACNG7, BCL9, AKIRIN1, ERVMER34-1, CRIPTO, SRGAP3, VASH2, DERL2, TPD52, NTRK3, GDAP1L1, PTCHD1, GOT2, HUNK, ZNF667, TRIM24, PHC1, SHISA9, PRRG3, ZIC3, ZNF18, ZNF626, GPRC5C, TCEAL2, SELENOV, ZRSR2, ADRA2A, LYPD6B, AQP4, STXBP5L, MTREX, PCDHB5, CACNA1B, EXOC5, NMNAT3, CGNL1, TXNDC5, MAGEE1, ARL17A, AIFM1, PRKCQ, ZC3H13, PCDHA12, GRIP1, ZNF793, ZNF850, NCAM1, SLC38A7, EVA1B, CLMN, CTPS2, CSMD2, DSG2, CCNJ, UQCRQ, ZNF492, STK33, ZNF724, ERCC6, CERS4, RAB11FIP1, VWDE, SLC1A3, FSIP2, CYP2B6, PRPS1, PPP2R2B, SHANK2, BEND3, RHOC, TCERG1, FBL, FRAS1, PCSK6, KCNK9, PPIB, CORO2A, MACC1, TCF7L2, CTSA, ZNF675, MMP2, NKX1-2, UNC5D, ONECUT1, DNTTIP1, ACTN2, YTHDF3, ESF1, ZNF766, NR1H2, KANK1, PCDH11X, FMO4, VANGL2, AFF1, TRPM3, SIX6, TMPRSS11E, KCNK5, FAM184A, PTER, ACP1, ZNF165, HELB, ZNF347, ZNF571, PLD5, RNF220, PDZD4, SLC18A2, GPM6A, CBX5, PPP2R2C, CREB3L4, GRIN2A, SEMA6A, HMGB3, ARHGAP44, TOX3, TBC1D4, MIS18A, HLA-DRA, PHACTR1, ADCY1, LMX1B, MAPT, YARS2, PPP1R26, IGF2BP3, JTB, PRMT8, GPC3, RHOH, CCDC148, LHFPL1, IGSF3, CACNG8, ATXN7L1, LIAT1, CYYR1, HTR2C, MOB3B, LY75, DPP6, AIPL1, CST3, ARL5B, ZFP82, SAYSD1, MRPS9, RMND5B, PLCG2, RAB33B, LY6E, LRFN5, BEX5, AJAP1, USP28, N4BP2, ADAM22, XPO7, MCM3, EIF2S3, MIOS, ATP11A, XKR6, RORB, CTSV, H3-3A, VSNL1, NCAPD3, DMRTA1, SNRPN, CWC22, NUP210, FOXA2, ZNF559, ZNF257, PAN2, ZNF761, PDGFA, TERF1, ZIC2, MYO1E, RRM2B, PPP1R16B, OLIG3, SPSB4, KCNG3, STX16, IQGAP2, EPS8L1, LDLRAD4, FAT3, FUT2, MAP3K1, EPB41L4A, HTR3A, TIGD4, SACM1L, TGS1, USP31, ASGR1, OARD1, ZNF677, ADAMTS16, S100A16, RIPPLY3, FDFT1, PPM1H, PEG3, CACHD1, SNX22, CTSH, LRAT, FLVCR1, ETAA1, WDR17, ACACA, GPR143, LYN, TMEM163, ITIH5, KLHL4, SLCO4C1, ZNF765, ZNF649, LONRF1, CLC, NDUFS6, P3H2, CCDC169, IK, STON2, ZNF878, ASB8, COBL, PCDHA10, PLP1, ARPP19, ZNF665, NEFM, SINHCAF, SPART, ZNF468, B3GNT2, DICER1, SH3GL3, GALNT7, MCF2L, PODXL, SUPT16H, MED10, SNX21, C19orf84, FXR1, ART5, ZNF454, LHX1, TRIP10, NPR1, ENTREP1, JOSD2, SCAND3, SLC16A2, SYK, TESK2, JARID2, SEPHS1, KHDRBS2, SIPA1L1, STOX2, TNNC2, RTL8A, BEX2, TSHZ2, WDR83OS, SALL1, ALKAL2, TDRP, NOS1, HHLA1, IARS2, CHD8, CCL26, ENPP5, ZNF563, BRINP1, SDK2, KCNC3, NCAPG2, ZNF560, NDN, NLRP7, CTTN, CHRNA5, FUT1, CFAP96, RPL38, SFMBT2, PDE9A, ZNF443, MRE11, H4C3, LAS1L, CRYGD, ZNF280C, ZNF483, HAS1, CLN8, HMX1, DLGAP1, ADA2, TMC4, SYN3, UNC93A, ZNF730, SACK1F, LSM1, CHST8, DUSP9, LHFPL4, CASK, FGF19, SYAP1, TFF3, MAGEL2, CHRDL1, POU6F2, GYPC, TAF15, OGDHL, HARS1, RPA3, SRSF12, IKBIP, CDHR3, KATNAL2, PTGES3, RTL8B, POLI, HLA-DOA, PIK3C2A, C5orf22, DLGAP5, DDX18, TTF2, BAG4, EPHA8, ZBTB14, RBM46, RIMS2, CBX2, GPLD1, RALYL, LIG1, GAD2, GABBR1, RAB3IP, RTL8C, HS3ST4, ALDH5A1, ZNF431, BCL6B, MAP2K6, ADD2, TBC1D1, ROMO1, H2BC26, MCM9, ZNF423, TCL1A, LRRC4B, SLC1A1, PTGIS, CHN2, ELOVL7, HEXB, GRPR, RPS27, BTBD3, TSEN34, ZNF486, RGMA, SORL1, CFAP20DC, GPATCH2L, ACOT13, HMX2, NPM3, CCNB1IP1, BCOR, PLPP2, SLC16A11, SEC61A1, TMEM178B, FAM169A, AFDN, ERCC6L, STK26, CIB2, PTPN5, H4C9, NDFIP2, PDZD8, ZNF334, NALF2, ARK2C, LRBA, ARHGAP26, ZNF613, GYG2, CDCA7L, KDM5B, PITX2, CCND2, CUX2, TNMD, BNIP3, CACNA1A, TMIE, RPS20, FOXH1, PRKDC, FOXC1, WSCD1, HNRNPAB, H1-1, CPVL, FGF13, TRAPPC3, ZNF354B, CDH11, S100A13, ZNF583, DNAJB6, LIG3, ZNF43, FOXD3, PPM1B, ATL2, PCSK5, DHDH, PRSS16, ZMAT4, NARS2, MYSM1, EXO1, APOO, MEX3C, GABRA5, ZNF610, GLB1L3
Column: media-4.xlsx-CO-L2_genes-gene

Paper: PMC10592962 (part 3 of 4)
